Source: Rummagene, which extracts columns of genes from supplementary tables. Genes are given as human symbols even where the study used another organism, and not in the table's order.

Genes (13): MT-ND5, MT-CYB, MT-ATP8, MT-ATP6, MT-ND2, MT-ND6, MT-CO3, MT-ND3, MT-ND4L, MT-CO1, MT-ND1, MT-ND4, MT-CO2
Column: 12983_2024_Article_549.nxml-Table_2-Gene_name; 12983_2024_549_MOESM1_ESM.docx-0-Gene

Paper: PMC11616167
